Source: Rummagene, which extracts columns of genes from supplementary tables. Genes are given as human symbols even where the study used another organism, and not in the table's order.

Genes (14): DLX2, LHX6, DLX6, RARA, ZFX, EGR1, MXI1, HMBOX1, CREB3L1, MEIS3, SP1, EGR4, FEZF1, FEV
Column: 41514_2025_258_MOESM2_ESM.xlsx-S11_SVOP_TF_prediction-Table_S11_Transciption_factors_predicted_for_SVOP_by_TRENA_using_different_methods

Paper: PMC12267417 (part 3 of 3)
